Gene lists read by software from the paper's tables and supplementary files (Rummagene). Names were converted to human gene symbols, whatever the organism studied; row order is not kept.

Genes (22): ASAH1, NR4A3, LDLR, ACER3, PLD1, NR5A1, LSS, CYP17A1, PLD2, NR4A1, NR5A2, NR0B1, NR4A2, NR0B2, CYP11A1, CYP21A2, SREBF2, SCARB1, CYP51A1, ASAH2, LIPE, SREBF1
Column: v1.xml-Table_1-Gene

Genes (17): NR5A1, NR4A2, CYP11A1, NR0B1, LIPE, SCARB1, NR4A1, LDLR, NR4A3, SREBF1, CYP51A1, GAPDH, ACER3, ASAH1, ASAH2, SREBF2, CYP17A1
Column: v1.xml-Table_2-Target_protein

Paper: PMC4005595
